Gene lists read by software from the paper's tables and supplementary files (Rummagene). Names were converted to human gene symbols, whatever the organism studied; row order is not kept.

Genes (36): AKT2, ARID1A, ATAD2, AURKA, BRCA1, BRCA2, CASP9, CDC25A, DAB2, DIRAS3, DLEC1, EGFR, EIF5A2, ERBB2, ERG, ETV6, FGF1, KRAS, MYC, NF1, NOTCH3, OPCML, PDGFRA, PEG3, PIK3CA, PIK3R1, PLAGL1, PTEN, RAB25, RB1, RPS6KA2, SPARC, STAT3, TMPRSS2, TP53, WWOX
Column: 12918_2014_Article_136.nxml--Unnamed_1
Caption: The average degree (indegree plus outdegree) of the graph is **4**  13 local drivers (hub genes) in the predicted networkARID1AC19orf53CSNK2A1DERL1TRMT6COL5A2TCF21LUMTPX2UBE2CDPM1NDUFB7NDUFB9

Genes (13): ARID1A, C19orf53, COL5A2, CSNK2A1, DERL1, DPM1, LUM, NDUFB7, NDUFB9, TCF21, TPX2, TRMT6, UBE2C
Column: 12918_2014_Article_136.nxml--Unnamed_0
Caption: The average degree (indegree plus outdegree) of the graph is **4**  13 local drivers (hub genes) in the predicted networkARID1AC19orf53CSNK2A1DERL1TRMT6COL5A2TCF21LUMTPX2UBE2CDPM1NDUFB7NDUFB9

Paper: PMC4331442
